Gene lists read by software from the paper's tables and supplementary files (Rummagene). Names were converted to human gene symbols, whatever the organism studied; row order is not kept.

Genes (17): BTLA CD14 CD19 CD24 CD27 CD38 CD4 CD69 CD86 CD8A CR2 FCER2 ICOS MME NCAM1 PTPRC TFRC
Column: Data_Sheet_1.docx-3-Staining_B
Caption: information on patient demographics as well as clinical and serological parameters are summarized in **Supplementary Tables 1–3**  Click here for additional data file

Paper: PMC7994903
